Paper: PMC10674577
Gene lists read by software from the paper's tables and supplementary files (Rummagene). Names were converted to human gene symbols, whatever the organism studied; row order is not kept.

Column: nutrients-15-04737.nxml--Gene
Caption: gene of interest based on their sequences, which were obtained from the NCBI database (**Table 1**)  Primer designCSIDH3aOGDHSDHAFH1MDH2
Genes (5): CS FLNB MDH2 OGDH SDHA
